Source: Rummagene, which extracts columns of genes from supplementary tables. Genes are given as human symbols even where the study used another organism, and not in the table's order.

Genes (72): AGXT OR2L13 NNMT CMKLR2 ATP13A4 PCDHB15 ARRDC3 IL6 DOCK4 GNG11 B3GALT5 MAPT PDK4 FILIP1L RBFOX1 SORBS1 ALKAL2 CHCT1 GPR32 BFSP1 C20orf173 SKOR1 HPGD BPIFB3 SMKR1 COL6A3 WDR76 SLC5A7 GREM2 TMEM74 CYP11B1 PTGDR B4GALNT2 MARCKS C2CD4B SGK1 ASIC2 AMHR2 RAPGEF5 ADGRG4 DHH TEX13A CACNA2D2 DNAJB7 HSPA12A DEFB123 KIR3DL1 SLFNL1 SLC6A14 COL6A2 CAMK2N2 TAAR2 RASSF8 GNAL MARCHF1 TEX11 MYO7B MUC15 COMP GPR180 DUOX2 KIR2DL3 HSPB8 CLDN22 CXCL13 C9orf152 PARD3 ERFE CCL8 CA8 NPR3 CRYM
Column: dmso-14-3865.nxml--mRNAs
Caption: 4B indicated, there were 73 differentially expressed mRNAs (DEmRNAs, 31 up-regulated and 42 down-regulated) (**Table 7**)  Differentially Expressed mRNAs Between the Control Group and T1DM GroupRBFOX1FAM132BSLFNL1CLDN22GNALMUC15CA8PTGDRTEX13ATAAR2KIR3DL1COL6A3B4GALNT2PARD3SORBS1GPR32DUOX2HPGDNNMTTMEM74COL6A2HSPB8BFSP1GNG11GPR1B3GALT5C20orf173CYP11B1DHHCRYMSMKR1BPIFB3FAM150BTEX11NPR3ATP13A4CAMK2N2KIR2DL3CACNA2D2WDR76GPR180AMHR2PCDHB15MARCKSDEFB123DNAJB7C2CD4BIL6OR2L13C17orf64SGK1COMPRASSF8SLC6A14RAPGEF5GREM2ARRDC3FILIP1LADGRG4ASIC2MARCH1AGXTHSPA12AC9orf152MAPTDOCK4SKOR1CXCL13SLC5A7LOC388780CCL8PDK4MYO7B

Paper: PMC8436179
